Paper: PMC6937972
Source: Rummagene, which extracts columns of genes from supplementary tables. Genes are given as human symbols even where the study used another organism, and not in the table's order.

Column: 13229_2019_303_MOESM1_ESM.docx-3-JR_symbol
Caption: Ethics Committee. Seven control iPSC lines were derived from five healthy donors (Additional file **1**)  Additional file 1. Supplementary figures and tables
Genes (251): ABLIM3, ACTL6B, ADAP1, ADARB2, ADCY1, ADGRB1, AKAIN1, AKAP7, AKR1C2, AMER3, ANK1, ANKRD34A, ANKRD44, AP3B2, AP4B1, ARHGAP20, ARK2C, ARPP21, ASXL3, ATP1A3, AUTS2, BICDL1, BMP8A, BRINP1, BSN, BTNL9, C1QL3, C20orf204, CABP7, CACNA1A, CACNA1I, CACNA2D1, CACNA2D2, CACNG2, CACNG3, CAMK2B, CARMIL2, CARMIL3, CARTPT, CASKIN1, CBFA2T3, CCDC125, CCDC85A, CD8A, CDH12, CDH18, CDH22, CDH24, CDH7, CELF4, CELF5, CELF6, CHD5, CHRM2, CHRNA4, CHRNB2, CHST1, CHST8, CKMT1B, CLIC6, CLMP, CLVS1, CNKSR1, CNNM1, CNTN2, CNTNAP2, CNTNAP4, CNTNAP5, COL7A1, COL9A2, CORO1A, CPNE5, CPNE6, CPNE7, CUX2, DCLK3, DDN, DIRAS2, DISP2, DISP3, DLGAP3, DMTN, DOC2A, DPF1, DRP2, DSCAM, ELAVL2, EME2, EML5, EPHA10, EPHA5, EPHA8, FAAH, FAM78B, FBXO41, FCHO1, FGF12, FGF17, FMNL1, FOXH1, FSTL5, FUT1, GABRA1, GDAP1L1, GDF7, GNG4, GOLGA7B, GPR179, GPR26, GPRIN1, GRIP2, GRM1, GSTM1, GUCY1A1, H2BC21, HAPLN2, HAS3, HCN2, HCRTR2, HPCAL4, HPGD, HPX, HS3ST2, HS3ST5, IGDCC3, IGFBPL1, KCNA3, KCNB2, KCNC4, KCNF1, KCNH3, KCNIP1, KCNK12, KCNK3, KCNK9, KCNMB2, KCNN1, KLHL1, KRT8, LGI2, LINGO1, LMO3, LPL, LRTM2, LSM11, MAP10, MARCHF4, MAST1, MCF2L, MINAR1, NAPB, NDST3, NEGR1, NEURL1, NKAIN2, NMU, NSG2, OLFM3, OMG, PCDH1, PCDH11X, PCDHGC4, PCLO, PDYN, PLCH2, PMCH, PNMA8B, POU3F1, PPFIA3, PPP1R16B, PPP2R2C, PRICKLE1, PTCH2, PTER, PTPN5, RAB3B, RAB3C, RALYL, RAPGEF4, RAPGEF5, RASGEF1C, RASGRF1, RBFOX3, RIMKLA, RIPOR2, RSPO1, RTN1, RTN4RL1, RTP5, RUNDC3B, SBK1, SCG5, SCN8A, SCRT1, SEZ6, SGIP1, SHANK1, SHISA7, SHISA8, SIAH3, SLC12A5, SLC17A6, SLC1A6, SLC6A17, SLC7A14, SLC8A2, SLC8A3, SLITRK1, SNCB, SNCG, SOWAHA, SPOCK3, SRCIN1, SSH2, SSTR1, STX1B, SULT4A1, SVOP, SYN2, SYN3, SYNJ2, SYT13, SYT3, TAFA2, TBC1D3L, TFR2, TH, TMEM121B, TMEM145, TMEM179, TMEM198, TMEM266, TMEM74B, TRIM46, TRIM58, TRIM7, TRPC3, TRPM3, TUNAR, UBE2QL1, VSTM2B, VSTM2L, WNT7A, WSCD2, XKR7, ZNF112, ZNF202, ZNF540, ZNF594, ZNF804A, ZSWIM5

Column: 13229_2019_303_MOESM1_ESM.docx-9-Genes
Caption: Ethics Committee. Seven control iPSC lines were derived from five healthy donors (Additional file **1**)  Additional file 1. Supplementary figures and tables
Genes (23): BCL11B, CACNA1A, DLG4, FOXG1, GAPDH, GRIA4, GRIK1, GRIK3, GRIN1, GRIN2A, MAP2, NES, NEUROG2, PAX6, POU3F2, POU5F1, SATB2, SHANK1, SHANK3, SLC17A7, SOX2, TBR1, TUBB3
